Source: Rummagene, which extracts columns of genes from supplementary tables. Genes are given as human symbols even where the study used another organism, and not in the table's order.

Genes (417): RNASE4, DNAAF1, CYFIP2, RGS11, TFAP2B, INPP4B, IL20RA, FLRT3, CFAP69, HGD, RHOH, PIP, PEX11A, KAT6B, PTPRN2, TFF1, PVALB, ACACB, SH3GLB2, SLC48A1, MZF1, PPBP, PAX2, CPA3, ABAT, HPGD, SULT1C2, RND1, NAT1, DCN, HPX, MAOB, NPDC1, SCGB2A1, SLC9A1, RAI2, DUSP5, BBS4, CPE, POSTN, GLRA3, DNALI1, SPARC, TRIM8, OGN, MUC1, CREB3L1, IDS, LGALS8, ABCG1, BTG2, APOD, INPP5J, TMEM121, GDF15, FBP1, FMO5, SLC7A8, IL6ST, AR, ACSF2, REEP1, ZNF552, GASK1B, COL1A2, CPB1, GALNT10, ITPR1, SULF1, TMC5, KDM4B, MAP9, BLVRB, ABCC8, CHAD, DUSP1, SLC27A2, DAZAP2, COX7A1, HOXB2, CFB, LMF1, DUSP6, PLAAT3, CXCL12, FRY, TSC22D3, CYP2B6, CHRD, APBB2, C14orf132, GNG12, SPRED2, CNTNAP2, SLC16A6, TSPAN13, DACH1, FCGRT, GNG11, AGTR1, ESR1, CYB5A, KIF5C, SH3BGRL, IVD, RBM47, LARGE1, LEF1, TNNT1, CDH11, CRAT, ADCY9, TRIM58, ACADSB, FMOD, IQGAP2, AFF3, CCDC170, HSPA2, PFDN5, GJA1, EVA1B, ATRNL1, FKBP1B, COMP, SLC4A8, PTGER3, SCGB2A2, NAIP, CXCL14, ALCAM, MACIR, P2RY13, SYT1, CACNG4, PDZK1, TCIM, SSH3, ABCC3, MAN1C1, ZEB1, POLD4, SERPINA1, HOPX, TLE3, MAGED2, CXCR1, FCGR3B, MATN3, GLI1, MAPK1IP1L, SIDT1, GRP, ADRA2A, STC2, SLC26A3, CACNA1D, HSD17B4, BEX1, FTH1, FGFR3, HOXB6, SYTL2, NTRK2, RABEP1, LAMA3, RGS5, SERPINI1, ARNT2, RAB26, SMN1, WDR25, PMP22, IRAG2, UBL3, TFPI2, GSTT2, CLSTN2, ANXA9, DCPH1, UGT2B28, BLVRA, GLUL, EPS8L1, THPO, MAST4, PTPRT, TBX3, GFRA1, AEBP1, C7, ENPP1, CRIP1, CEACAM6, GAMT, CSF3R, CPPED1, CERS6, BCAS1, JHY, UGDH, CST1, FAP, SEMA3E, ALOX15B, MICALL2, EHD2, TNFRSF10D, IL4, C1orf21, ARHGDIB, MREG, PLXNC1, LYPD3, TOX3, SERHL2, MGAM, ZCCHC24, KLF2, TIMP1, NME5, ARSD, CEACAM5, CROT, VAV3, ASAH1, S100A14, HTRA1, ANO1, TTC39A, COMMD10, CCPG1, MCCC2, CIRBP, ST6GALNAC2, ABLIM3, CD36, SLC49A3, PDE4DIP, EVL, CAPN9, SORBS1, MSMB, FAXDC2, SLC24A1, PJA2, TMEM144, FAM204A, STK32B, COL1A1, PGR, HMGCS2, POF1B, ZNF446, COL4A5, REPS2, PLAT, SH3BP4, IGFBP2, IGF1R, CAMK2N1, RET, LUM, HNMT, PCOLCE, COL5A1, SCUBE2, GATA2, KCNMA1, CLGN, CPD, IGFBP5, MAPT, CYP2A6, MSRB1, SHC2, ATP2A3, MEGF9, WLS, G6PC3, CBX7, PIK3IP1, SNCA, TAT, QDPR, THBS1, NME3, SCCPDH, FBXL5, RHBDF1, SLC13A1, SLC46A3, SOS2, LIMCH1, AMIGO2, PLK2, PLEKHF2, DUSP4, ALDH3B2, NRGN, ACOX2, CYP4B1, MSX2, ROGDI, LAMP5, SLC16A4, GREB1L, KITLG, OLFM1, ASCL1, ZMYND10, EFHC1, ELOVL2, IKBKB, TPSAB1, AFF1, ACKR3, GAS7, DHRS2, AKR7A3, AREG, ATP8A2, FAM174B, SPDEF, RAB11FIP1, TNIK, BNIP3L, CX3CR1, BCL2, TCN1, HEXIM1, IGF1, SEMA3C, SLC1A1, SCGB1D2, ITGB5, TNFRSF10C, SLC7A2, EPB41L3, TRIM23, ELAPOR1, CYBRD1, GPC1, IRS1, TPST2, RNF103, SYT17, GPD1L, WWP1, DCLK1, ELOVL5, EPOR, RAB27B, CD46, STARD13, SELENOP, UGCG, MAOA, CFD, NOVA1, IFITM2, COL6A3, ECI2, NFE2, AQR, BHLHE40, LRRC17, CTSK, LRRC15, SNAP23, MME, NRIP1, BMPR1B, BMERB1, LRRC31, PLAAT4, DNAJC12, PLPPR3, TSPAN31, ADCY1, NR2F1, FABP4, CCNG2, STEAP4, ADH1B, TMBIM4, GALNT7, COL5A2, WNT4, PDGFRB, NQO1, FUT8, NTS, MXD1, RARA, ZC3H15, KCND3, DPT, TCEAL4, ITM2B, GLUD1, CERT1, ADGRB2, ABCA12, MYO6, SLC67A1, GPRC5C, FAM110B, COL3A1, RTN1, SEC14L2, CLN5, PYCARD, AKAP12, BIK, HTR1E, NKAIN1
Column: CAM4-14-e71376-s004.docx-0-Downregulated_genes_1

Genes (678): H2AZ1, CD24, LRFN4, KLHL5, TACC3, PRRC2C, PRR3, DNPH1, IDO1, DLGAP5, LDHC, HMMR, GINS3, KPNA2, NCAPG, NUP155, SNRPA1, HINFP, BUB1B, CYP39A1, MRE11, FARP1, MUC5B, ZNF318, POP1, HDAC2, RFC2, SLITRK5, SLPI, E2F8, EFNA3, POGLUT2, DDIT4, ARHGEF9, PLK4, RBM8A, CKAP2, MLF1, ADAM15, SF3A2, KRT14, POR, CTSC, MMP12, FBXO11, STAT1, TAF1C, NUP210, MRPS15, CCT6A, RASAL1, KIFC1, MEAK7, MACROH2A2, CIB2, FABP5, KIF23, MET, GPM6B, RRP9, SSRP1, STMN1, NFE2L3, MSLN, PLK1, STK26, CACYBP, TMEM158, SRD5A1, CEP55, DCAF15, ROR1, TEX30, SCARB1, VGLL1, PERP, MUC16, SMARCA4, CCDC88A, RAB23, CRABP1, KIF2C, ZNF750, LAPTM4B, XYLB, BPNT2, SOSTDC1, VEGFA, MIS18BP1, TASOR2, TRPV6, BTG3, TM4SF1, KIF14, CLIC4, TBX19, CHRM3, PTK7, TLE1, COCH, CCNE2, EXOSC4, HACD1, DZIP1, WDHD1, MED1, CDC6, PRSS50, KHDRBS3, FIRRM, PRC1, MPHOSPH9, COL9A3, SLC12A1, TMEM47, AGBL5, TUBB6, SLC10A3, NOL12, NDUFAF4, PUS1, DDX11, CEP76, ATP11A, CAPN6, PACSIN3, ELN, RBM10, RIOX2, TCF7L2, EPCAM, PGBD5, ADGRL2, RIGI, TCP11L1, MAP4K4, GINS1, SKA1, PLXNA1, SLC43A3, SOX4, LAG3, E2F5, CDK1, CBR1, TPGS2, AURKB, DCLRE1C, C16orf95, EN1, KATNB1, IRAK1, GPRC5B, ADGRG6, FKBPL, CENPU, API5, PPP1R1A, TEAD4, NSD2, HPS1, WDR74, MYC, NET1, PKP1, BRIP1, MGA, UNG, HDGF, IDH2, CHAF1A, IGF2BP3, SYNGR1, SF3B3, LALBA, TNFRSF21, TFRC, KLHL7, DLAT, LGALSL, FZD7, GPR161, CCNB1IP1, SYNCRIP, TPX2, CALML4, MPDZ, RAD54L, MLIP, SQLE, DDX18, TPM2, PROM1, RARRES1, CXADR, SMG5, PTCH1, MRAS, NDC80, RIPK4, MRPL12, MON1B, PARD3, ERCC6L, RPS21, KRT5, HTATSF1, CDK2AP1, CCHCR1, CD320, TMEM123, MAGOHB, CRYAB, MSH6, CENPM, ECT2, PES1, FANCG, SKP2, NDRG1, PLS3, PLAAT1, ST8SIA1, COX5B, EXOSC2, DHCR7, UBE2S, GMDS, MIA, EXO1, BMAL2, SEPHS1, MKI67, TRIM29, HOMER3, CEBPG, PCNA, VARS1, CXCR6, RNFT2, DMD, MAD2L1, ACTL8, ZWILCH, NUP93, LAMP3, SHMT2, HSD17B2, NES, MYO10, VASH2, SERPINB5, TRAIP, TSHR, DIAPH2, JRKL, PWP2, MTHFD2, C6orf62, CALB2, MALL, DSCC1, LSR, PTTG1, DDX28, PTX3, DTNB, IFT74, BARD1, COA7, RRM2, TNFRSF11A, RANBP6, CBR3, ADGRG2, ZFPL1, RBM15, MALT1, PIMREG, SLAMF8, PLCB4, CMC2, PDAP1, HLA-DOB, WARS1, NT5DC2, BAG2, PCDH8, CCL2, AGXT, KIF4A, NETO2, CENPN, AGPAT4, NCAPH, PSAT1, CSN3, SLC52A2, LMNB2, BACE2, IGK, ABT1, KLHL24, DNMT3B, PFDN2, DUSP2, IFIH1, ITM2C, PODXL2, RACGAP1, KLHL36, LAD1, TSPYL5, MEX3C, HSPA4L, TMPRSS2, EPHB3, KRT23, RANGAP1, ELAVL2, ENO1, NXN, EPB41L2, ILRUN, RBL1, PAX6, CCNA2, GINS4, PITX1, CENPF, GTSE1, NFX1, CALML5, CXCL13, PFKP, BCL11A, ZNF696, PLOD2, ZNF257, RRP1B, LPIN1, MYBL2, YEATS2, FANCE, POGLUT1, BBOX1, CHEK1, KIF15, MCM10, PLAGL1, TOE1, LTBP1, KLK7, VGLL4, HELLS, NIP7, DTL, PVR, TFDP2, GLDC, LY6D, EYA2, EGFR, EBP, BTBD3, INCENP, MICAL3, LY6E, DSG2, CENPE, APBA2, MFAP2, PLSCR1, CYRIA, TAF5, SCRG1, PPM1G, IFI44L, LRP8, MCM7, APOBEC3B, PAPSS1, PIR, ING1, CCNB2, TAP1, CHI3L2, FAF1, PLEKHF1, PTPRK, ATP6V0A2, SMPDL3B, CAD, SERPINE2, SIVA1, ZNF165, PLTP, ASPM, STAG1, PCSK1N, HMGA1, STIP1, CDT1, GCFC2, NCS1, EFNA4, GINS2, SAC3D1, PLOD1, CA9, RPL39L, PAK1IP1, FOXD1, POLD1, DCPS, DRC9, DCX, TFAP2C, LSM12, PRIM2, GEMIN4, RANBP1, U2AF1, SRPK1, ESPL1, NMU, RUVBL1, ATAD2, KRT6B, CDKN2C, FRMD4A, FAM171A1, SLC12A8, PRKD3, TUBB, MRPL9, ACP1, GALNT3, SMU1, KIF20A, MICALL1, SHCBP1, LARP4B, CDC25C, ACTR3B, CEBPB, KLK5, HOMER1, KIF11, PSIP1, MDK, CDCA3, TULP3, CDH3, CHI3L1, INAVA, CHCHD3, METTL8, JMJD4, KIT, CDC42EP1, EZH2, MAP4K5, E2F1, RRP7A, HAUS6, LRP5, DESI2, PPP1CB, FSCN1, FADS2, TCF7L1, LRP6, MARCO, FABP7, NUP160, TTF2, TIMM44, NF2, USP39, KCNAB1, SLC7A5, MLLT10, SFRP1, CALD1, CCNF, ART3, CSRP2, REXO4, ZBTB10, COL4A2, PLA2G4A, CXCL10, IFI44, FAM107A, PSMC4, IL27RA, SIX3, SMAGP, ANKRD26, CENPI, SNTB1, RAPGEF5, CSE1L, RFWD3, S100A1, CDK5RAP2, FDPS, NEK2, PTGS2, RAC3, AVEN, NUDT1, IFRD1, MTERF3, TCF3, FERMT1, PFN2, DXO, VSNL1, RBP1, RAB40B, PRDX4, ZNF667, KIF1A, CYB5R2, KDM1A, SERPINH1, RRP1, PRKDC, MRPL15, KCNG1, CDK6, ZNF532, TAF2, FANCA, MTAP, POLR2F, ENTREP3, PAICS, POLA2, CKS2, NUSAP1, KAZN, FLVCR2, BRIX1, CXCL9, HJURP, GGH, PDXK, HSD17B1, MCM5, PBK, EMC1, CDC20, MCUR1, LAS1L, SPDL1, GAL, P2RX5, IMPA2, HERC6, RRBP1, MCM4, SOX11, PRKX, RAD51AP1, CALU, PPP1R14B, MAP7D3, H2AX, DHRS11, PML, KRT16, ZNF124, CHODL, AURKA, PPARD, MT1M, NOL6, BYSL, ASNS, ASS1, SLC6A14, TSPAN6, QKI, NCAPD2, PRELID3A, ST3GAL6, TRMU, KNTC1, TUBGCP3, MFGE8, GART, DSC2, MID1, ZNF711, RIPK2, VAPB, TPD52L1, RNF24, UBE2C, WWTR1, MYBL1, CKS1B, CCL18, CEP131, GBP1, OLFM4, CBS, CCL8, CXCL11, GPSM2, CXCL2, VLDLR, CCNB1, KCNK5, SAP30, MCCC1, SLC16A1, FARSA, MX1, ROCK2, PRNP, DEPDC1, FAT1, HIC2, ID4, BUB1, PTGFR, GCNT2, STEAP1B, HTRA2, TOP2A, SOX10, KIF18A, CIZ1, MRPS12, CHST3, LRP12, DHTKD1, FANCI, FOXM1, PPIH, DEFB1, ATR, CTSV, ORC1, PSME4, FBXO5, DFFB, CX3CL1, PPP2R3B, SOAT1, SMC2, MPZL2, UCHL1, TIPIN, PDK3, DBF4, USP18, CLCN4, BIRC5, RECQL4, WDR46, SLC5A6, HSPA14, SYNM, ORC6, PARPBP, GPX7, RSU1, CLN6, JPT1, TNFRSF17, AK2, MMP7, GSTP1
Column: CAM4-14-e71376-s004.docx-1-Upregulated_Genes_1

Paper: PMC12611308
